Paper: PMC3412851 (part 4 of 9)
Source: Rummagene, which extracts columns of genes from supplementary tables. Genes are given as human symbols even where the study used another organism, and not in the table's order.

Column: pone.0042377.s012.xls-110T_vs_110N_down-Unnamed_11
Caption: the matched normal tissues, while an average of 1743 mRNAs (range from 1081–2140) down-regulated (**Table S12**)  Differentially Expressed mRNAs.(XLS)  Click here for additional data file
Genes (1764): AAAS, AAGAB, AASDH, ABCB1, ABCC6, ABCD3, ABCG4, ABHD15, ABHD17A, ABHD4, ABI2, ABRACL, ACAA1, ACAA2, ACAD11, ACADM, ACAT1, ACMSD, ACOT1, ACOT11, ACOT2, ACP1, ACSF2, ACSM2A, ACSM2B, ACSM3, ACSM5, ACSS3, ACTMAP, ACTN1, ACTR10, ACTR3, ACTR3B, ACY1, ACY3, ADAMTS2, ADAR, ADCK5, ADCY6, ADD3, ADGRL2, ADGRL4, ADH6, ADI1, ADSS2, AGFG1, AGK, AGTRAP, AGXT2, AIF1L, AIFM1, AIG1, AIMP2, AK3, AKR1A1, AKR1C1, AKR1C3, AKR7A2, AKR7A3, AKR7L, ALAD, ALB, ALDH16A1, ALDH1B1, ALDH2, ALDH3B1, ALDH4A1, ALDH6A1, ALDH7A1, ALDH8A1, ALDOA, ALDOB, ALG2, AMD1, AMN, AMPD2, AMY1A, ANAPC16, ANAPC5, ANKMY2, ANKRD10, ANKRD2, ANO10, ANTKMT, ANXA1, ANXA2, ANXA5, ANXA7, ANXA9, AOPEP, AP1M2, AP2A1, AP3S1, APH1A, APIP, APLN, APLP2, APOA1, APOA5, APOD, APOE, APOM, APP, AQP1, AQP11, AQP6, ARF1, ARF4, ARG2, ARHGAP12, ARHGAP28, ARHGDIB, ARHGEF1, ARHGEF26, ARHGEF28, ARHGEF3, ARID5B, ARL4D, ARL6IP1, ARL6IP4, ARL6IP5, ARPC2, ARPC4, ARSA, ARSL, ASB12, ASB9, ASS1, ATAD3B, ATF4, ATF5, ATG4D, ATP1B1, ATP1B3, ATP2A2, ATP2C1, ATP5F1A, ATP5F1C, ATP5IF1, ATP6AP1, ATP6V0B, ATP6V0E2, ATP6V1C2, ATP6V1D, ATP6V1E1, ATP6V1H, ATPAF1, ATPAF2, ATRAID, ATXN10, ATXN2L, AUH, AUP1, AURKAIP1, AZGP1, AZI2, B3GNT4, BAG1, BAG2, BAG4, BAIAP2, BANF1, BAP1, BAX, BBOF1, BBS2, BCAM, BCKDHB, BCL7B, BCL7C, BECN1, BEND5, BEX2, BEX4, BFSP2, BICDL1, BIN1, BIRC2, BIRC5, BIRC6, BLMH, BLNK, BMF, BMP3, BMS1, BNIP1, BNIP3, BOD1, BORCS7, BPIFA2, BPNT2, BRD2, BRMS1, BSPRY, BST1, BTBD1, BTG3, BTN3A3, BUD23, BUD31, C11orf58, C12orf75, C14orf180, C16orf89, C17orf75, C18orf32, C19orf12, C19orf38, C19orf53, C1GALT1C1, C1QC, C1QTNF3, C1QTNF6, C1S, C1orf115, C1orf159, C1orf94, C22orf39, C5, C5orf58, C6orf62, C7, CA10, CA12, CA2, CADM4, CALD1, CALM3, CALML4, CALU, CAMK2G, CAMTA2, CAP2, CAPN3, CAPS, CAPZA2, CARS2, CAST, CASZ1, CAVIN1, CBFB, CBX7, CBY1, CC2D2A, CCDC160, CCDC28A, CCDC50, CCDC91, CCDC92, CCL2, CCL25, CCM2L, CCN2, CCNC, CCNDBP1, CCNI, CCNL1, CCNP, CCT2, CCT7, CCT8, CD14, CD164, CD33, CD34, CD46, CD74, CD9, CD99, CDC27, CDC50A, CDH16, CDH23, CDK7, CDK8, CDKN1C, CDS1, CDS2, CELF1, CENATAC, CENPQ, CEP15, CETN2, CFDP1, CFL1, CFL2, CFLAR, CGNL1, CGRRF1, CHCHD2, CHDH, CHFR, CHGB, CHMP5, CHRM1, CHUK, CHURC1, CIAO1, CIAO2B, CIAPIN1, CIART, CIBAR1, CIPC, CIRBP, CIRSR, CISD2, CLASP2, CLCN2, CLCN3, CLCNKA, CLDN10, CLDN9, CLEC18B, CLEC18C, CLEC3B, CLHC1, CLN5, CLN6, CLPSL1, CLPTM1L, CLTB, CLTRN, CMBL, CMC1, CMC2, CMPK1, CNBP, CNDP2, CNGA1, CNKSR2, CNN1, CNOT1, CNOT11, CNOT8, COBLL1, COG2, COG5, COL27A1, COL4A1, COL4A3, COL4A5, COL5A2, COL6A1, COL7A1, COLEC11, COMMD10, COMMD2, COMMD3, COMMD7, COMMD8, COMMD9, COPA, COPE, COPG1, COPS5, COPZ1, COQ3, COX7A2L, CP, CPNE2, CPPED1, CPSF3, CPSF4, CPT1B, CRADD, CREBL2, CREG1, CREM, CRHBP, CRTC2, CRY1, CRYAA, CRYL1, CSAD, CSDC2, CSNK1A1, CSNK1E, CSNK2B, CSPG5, CSRP1, CSTPP1, CTBP2, CTDNEP1, CTDSP2, CTDSPL, CTNS, CTSA, CTSC, CTSD, CTSF, CTSH, CTSL, CTXN3, CUTA, CWC22, CXCL12, CXCR1, CXCR2, CXXC5, CYB5A, CYB5B, CYBA, CYFIP1, CYP17A1, CYP26B1, CYP8B1, CYREN, CYS1, DAB2, DACH1, DAP3, DAXX, DAZAP1, DAZAP2, DBI, DCAF6, DCAKD, DCN, DCTN2, DCTN6, DCXR, DDHD2, DDOST, DDX1, DDX19B, DDX20, DDX23, DDX24, DDX47, DDX55, DECR1, DEFB1, DENND11, DENND6B, DEPTOR, DERL2, DGKE, DGLUCY, DHRS11, DHRS4, DHRS4L2, DHX57, DIABLO, DIRAS1, DKK1, DLD, DLGAP3, DLK1, DMAC2, DMKN, DMRTA1, DNAAF4, DNAJB9, DNAJC25, DNAJC25-GNG10, DNASE1L3, DNPEP, DNPH1, DPF2, DPM1, DRAP1, DSTN, DTYMK, DUS4L, DUSP11, DUSP12, DUSP15, DUSP3, DUSP6, DZIP3, EAF2, EAPP, EARS2, EBPL, ECHDC1, ECHS1, EDARADD, EDDM3B, EDEM2, EEF1AKMT2, EEF1D, EEF2KMT, EEIG1, EFEMP1, EFHD1, EI24, EIF1AX, EIF1B, EIF2B1, EIF2B2, EIF3E, EIF3H, EIF3I, EIF3L, EIF3M, EIF4A2, EIF4A3, EIF4ENIF1, EIF4G2, EIF4H, EIF5, EIF5B, ELK3, ELOB, ELOVL1, ELOVL5, ELP4, EMC2, EMC6, EML2, ENG, ENOSF1, ENPEP, ENPP5, ENTR1, EPHA4, EPHX2, EPM2A, EPS8L2, ERBB3, ERG28, ERGIC3, ERICH1, ERICH4, ERMN, ERP27, ERP29, ESAM, ESD, ESPN, ESRRG, ETAA1, ETFA, ETFBKMT, EVPL, EXD3, EXOC7, EXOSC6, EZH2, F13A1, F3, FAAH, FABP3, FABP6, FAHD1, FAIM, FAM120A, FAM120B, FAM131B, FAM156B, FAM162A, FAM162B, FAM171A1, FAM174A, FAM181B, FAM221A, FAM24B, FAM3B, FAM89B, FANCL, FASTKD3, FBLN1, FBXL3, FBXO8, FBXW4, FCAMR, FCGR2C, FCN3, FDFT1, FDPS, FEZ2, FGFR1OP2, FGL2, FH, FHIT, FIBCD1, FIG4, FKBP1B, FLOT2, FMO4, FN1, FNTA, FOLR1, FRA10AC1, FSAF1, FSTL4, FTCD, FTL, FTSJ1, FUCA1, FXYD2, FXYD4, G0S2, G6PC3, GAB2, GABARAPL2, GADD45B, GALK1, GALNT12, GART, GAS1, GATD3, GBE1, GCA, GCLM, GCOM1, GDE1, GDI2, GET1, GFM2, GGACT, GGH, GGNBP2, GHDC, GHITM, GIPC1, GK, GLO1, GLOD4, GLS, GLTP, GLUD2, GLYAT, GLYATL1, GMPR, GMPR2, GMPS, GNA11, GNAI2, GNAQ, GNAS, GNB1, GNG10, GNG12, GNL3L, GNPDA1, GNPDA2, GNRH2, GOLGA4, GOLPH3, GOLT1B, GOSR2, GOT1, GP2, GPAA1, GPBP1, GPHRB, GPM6B, GPN1, GPN3, GPR137, GPR137B, GPR160, GPR162, GPX1, GPX3, GPX4, GRB2, GRIN2A, GSTA1, GSTA2, GSTA3, GSTA4, GSTA5, GSTK1, GSTM3, GSTM4, GSTO2, GSTP1, GSTZ1, GTF2A2, GTF2F2, GTF2H2, GTF2IRD1, GTPBP8, GUCA2A, GUCY1B1, GUK1, GYG1, GYPC, H1-10, H4C3, H6PD, HABP4, HACD3, HADH, HADHB, HAGH, HAND1, HAPSTR1, HAT1, HAX1, HBA1, HBA2, HBB, HCRT, HDAC1, HDAC3, HDAC5, HEATR3, HECTD1, HERPUD1, HEXB, HFM1, HGD, HIBADH, HIBCH, HIF3A, HLA-A, HLTF, HMG20B, HMGB2, HMGCS2, HNRNPAB, HNRNPC, HNRNPH2, HNRNPK, HNRNPL, HOGA1, HOMER3, HOXB9, HOXD10, HOXD8, HPRT1, HSD11B2, HSD17B11, HSD17B14, HSD17B4, HSF4, HSP90AA1, HSP90AB1, HSPA2, HSPA5, HSPA8, HSPB1, HTATIP2, HTATSF1, HYKK, IARS2, ID1, IDH2, IDH3A, IFI16, IFNGR1, IFRD1, IFT122, IFT20, IFT22, IFT52, IFT57, IGFBP2, IGFBP4, IGFBP5, IGFBP6, IGLL1, IKZF2, IKZF4, IL17RC, IL18BP, IL32, IL33R, IL6, ILF2, ILF3, ILK, ILKAP, IMMP2L, IMMT, IMPACT, INO80C, INTS10, INTS13, INTS3, IP6K2, IQCK, IRF9, ISCU, ISOC2, ITFG1, ITFG2, ITGB3, ITM2A, ITM2B, ITPA, ITPRIPL1, JKAMP, JMY, JUP, KANSL1, KANSL3, KAT2B, KATNA1, KCMF1, KCNH2, KCNH6, KCNJ15, KCNK13, KCNK15, KCNK17, KDM2B, KDM6B, KDSR, KHK, KIAA1586, KIF2A, KIFBP, KLC1, KLF2, KLHDC3, KLHL27, KLK10, KRCC1, KREMEN1, KRT37, KRT78, KRTAP10-10, KXD1, LACTB, LACTB2, LAMTOR3, LAMTOR5, LAPTM4A, LAPTM4B, LARP6, LDB2, LDHB, LEMD2, LEPROT, LGALS3BP, LGMN, LGTN, LILRB5, LIME1, LIN52, LLGL2, LMBRD1, LMLN, LMO4, LRP11, LRPPRC, LRRC1, LRRC42, LSM1, LSM12, LSM14A, LSM4, LSM6, LTAP1, LUC7L3, LY6E, LYSET, LZTFL1, MACROD1, MAF, MAGEA9B, MAL, MAMSTR, MANBA, MAP2K1, MAP3K7, MAP4K4, MAP6, MAPK4, MAPK8, MAPK8IP2, MARCHF5, MASP1, MAST3, MAT2B, MAX, MB, MBIP, MCAT, MCCC1, MCCD1, MCOLN3, MCRIP1, MCRS1, MDH2, MDM2, ME2, MED10, MED17, MED22, MED30, MED6, MEIS2, MELK, MEPCE, MESD, METAP1, METAP2, METTL9, MFAP3L, MFGE8, MGLL, MGME1, MGP, MICU1, MICU2, MINDY1, MINDY3, MIPEP, MISO1, MKKS, MKNK2, MKRN2, MLF2, MLLT10, MLST8, MLX, MMAB, MMADHC, MMP7, MMUT, MNAT1, MNMIP1, MOB4, MORF4L2, MORN4, MOXD1, MPC1, MPC2, MPDU1, MPP1, MPPE1, MPRIP, MPZL3, MRFAP1, MRPL11, MRPL24, MRPL3, MRPL45, MRPL47, MRPS16, MRPS18B, MRPS25, MRPS35, MRPS5, MRPS7, MRPS9, MSI2, MSLN, MSRA, MST1, MT1B, MT1E, MT1F, MT1G, MT1H, MT1X, MTARC2, MTCH2, MTERF4, MTF2, MTFR1, MTG2, MTHFD1, MTHFS, MTMR14, MTRR, MTSS1, MTURN, MTX2, MYL12B, MYL3, MYL9, MYLK, MYO6, MYO9A, MYOF, MZT1, NAA20, NAA35, NAA40, NAAA, NABP2, NAE1, NAMPT, NAPRT, NAPSA, NARS1, NBN, NCAPD2, NCKAP1, NCOA1, NCOR1, NDFIP1, NDFIP2, NDOR1, NDRG1, NDUFA10, NDUFAF3, NDUFS2, NECAB2, NECAB3, NECTIN3, NEFH, NEU1, NF1, NFATC4, NFX1, NFYC, NGRN, NHERF2, NHLRC4, NIPSNAP3A, NIT2, NLRP9, NME3, NOL6, NOSIP, NOSTRIN, NOX4, NPB, NPC2, NPL, NPRL2, NPY2R, NQO2, NR2C1, NR2F1, NR2F2, NR3C2, NRDC, NREP, NRG1, NSFL1C, NSUN5, NSUN7, NTAN1, NTAQ1, NTMT1, NTRK2, NUBP2, NUDT9, NUMB, NUP160, NUP54, NUTM2G, NXF1, OAS2, OAT, OBSL1, OCIAD2, OGG1, OLIG1, OMA1, OMP, OPCML, OPTN, OR1J4, OR5K3, OR7E24, ORC3, ORMDL1, OS9, OSBPL9, OSER1, OSGEP, OSGEPL1, OSGIN1, OTUB1, OTUD5, OVOL1, P4HB, P4HTM, PABPC4, PABPN1, PAIP1, PAIP2, PAK1IP1, PALM, PALS1, PAM, PAPLN, PAPOLA, PARK7, PARP3, PAWR, PBLD, PCBD1, PCBP2, PCCA, PCCB, PCDHA5, PCK1, PCK2, PCMT1, PCP4, PCSK1N, PCYT2, PDCL3, PDE6D, PDHA1, PDHB, PDLIM2, PDLIM5, PDP2, PDSS1, PDZK1, PEBP1, PEMT, PEPD, PEX11B, PEX2, PEX7, PFDN5, PFKFB2, PGD, PGK1, PGM1, PGPEP1, PGRMC1, PHAF1, PHB2, PHF3, PHLDB2, PHYHD1, PIBF1, PIGH, PIGV, PIK3C2G, PIP5K1B, PJA2, PKM, PKP4, PLA1A, PLA2R1, PLAAT2, PLBD1, PLEKHG5, PLEKHJ1, PLGRKT, PLIN3, PLIN4, PLIN5, PLPP1, PLPP3, PLRG1, PLSCR1, PLXNA2, PNLIPRP1, PNP, PODXL, POLDIP3, POLR3B, POMGNT1, PON2, POSTN, POT1, PPA2, PPCS, PPFIA1, PPFIBP2, PPIB, PPIC, PPID, PPIF, PPIG, PPM1B, PPM1G, PPP1CA, PPP1CC, PPP1R8, PPP2CA, PPP2R3A, PPP2R3B, PPP2R5B, PPP3CB, PPP4C, PPT1, PPTC7, PPWD1, PQBP1, PRDX1, PRDX3, PRDX5, PRDX6, PRELID3B, PREP, PREPL, PRICKLE1, PRIMPOL, PRKAB1, PRKAR1A, PRKCSH, PRKD2, PRMT1, PROM2, PRPF19, PRPF4, PRPSAP1, PRPSAP2, PRR13, PRR15, PRRG2, PSEN1, PSIP1, PSMA4, PSMA7, PSMB2, PSMB8, PSMC4, PSMD10, PSMD11, PSMD14, PSMD4, PSMG1, PSMG3, PTBP1, PTH1R, PTK6, PTMA, PTN, PTP4A3, PTPN2, PTPN7, PTPRO, PUF60, PWP1, PXK, PXMP2, PYROXD1, QRSL1, QTRT1, RAB10, RAB14, RAB17, RAB18, RAB1A, RAB24, RAB25, RAB29, RAB34, RAB4A, RAB5C, RAB5IF, RABEPK, RABL2B, RABL6, RAD23B, RAF1, RALY, RANGAP1, RAP1GDS1, RASA4, RASSF5, RBBP5, RBBP6, RBBP7, RBBP8NL, RBFA, RBM15, RBM20, RBM25, RBM47, RBM5, RBMX, RBP4, RBP5, RBPMS, RCC1L, RCN2, RDH11, RDX, REEP6, REN, RENBP, REPIN1, RERG, RESF1, REXO2, RFC4, RGN, RGR, RGS1, RGS9, RHBDD1, RHBDD2, RHBG, RHCG, RHOB, RHOC, RHOT1, RIDA, RNASE1, RNASEK, RNF10, RNF121, RNF128, RNF13, RNF135, RNF146, RNF170, RNF183, RNF186, ROCK1, RPA2, RPAP3, RPF1, RPL14, RPL3, RPL8, RPLP0, RPN1, RPN2, RPS4Y1, RPS6KA3, RPSA, RPUSD3, RRAGC, RRAS, RRM2B, RRP7A, RSU1, RTCA, RTCB, RTF2, RTN3, RTN4, RUNX2, RUVBL2, RWDD1, RWDD3, S100A1, S100A14, SAA1, SAFB, SAFB2, SAG, SAMD1, SAMSN1, SAR1B, SARAF, SAT1, SAT2, SAV1, SAXO4, SBDS, SCAF8, SCAMP3, SCARF2, SCCPDH, SCEL, SCN2B, SCP2, SCPEP1, SCRN1, SCRN2, SDC4, SDF4, SDHAF3, SDHB, SDHC, SDHD, SDR39U1, SDSL, SEC13, SEC31A, SEH1L, SELENOF, SELENOP, SEMA3F, SEPHS1, SEPHS2, SERINC1, SERPINA1, SERPINA9, SF1, SF3B2, SFPQ, SFT2D1, SFXN2, SFXN4, SGK3, SGMS1, SH3BGRL, SH3GLB1, SH3YL1, SHISA3, SHMT1, SHMT2, SIN3A, SIRAL1, SIX2, SKA2, SKIC3, SKIC8, SLBP, SLC13A1, SLC13A3, SLC15A4, SLC17A1, SLC17A3, SLC17A5, SLC1A5, SLC22A13, SLC22A2, SLC22A6, SLC22A8, SLC25A11, SLC25A16, SLC25A28, SLC25A3, SLC25A33, SLC25A35, SLC25A36, SLC25A37, SLC25A39, SLC25A42, SLC25A5, SLC26A6, SLC27A2, SLC27A5, SLC2A2, SLC2A4RG, SLC33A2, SLC34A1, SLC35A1, SLC35A3, SLC35A5, SLC35F5, SLC36A2, SLC43A2, SLC4A1, SLC4A4, SLC50A1, SLC5A10, SLC6A20, SLC6A9, SLC7A7, SLC8A1, SLCO1C1, SLPI, SMAD4, SMAD6, SMARCD3, SMC3, SMDT1, SMIM11, SMIM14, SMIM15, SMIM19, SMIM24, SMIM29, SMN1, SMN2, SMNDC1, SMPD1, SMYD2, SNAPIN, SNRPN, SNX1, SNX10, SNX2, SNX21, SNX3, SNX4, SOX21, SOX9, SP140, SPAG11B, SPAG16, SPAG7, SPATA20, SPATS2L, SPCS1, SPEF2, SPG21, SPG7, SPIC, SPIN3, SPINT1, SPINT2, SPMAP2, SPP1, SPPL2A, SPRYD7, SPSB3, SRBD1, SRGN, SRI, SRPK3, SRSF1, SRSF5, SRSF8, SRSF9, SSBP2, SSPN, SSR2, SSTR2, ST18, ST3GAL4, ST7, STAG2, STAP1, STARD10, STARD13, STOML2, STON1, STRIP2, STX10, STX18, STX3, STX5, STX7, STXBP3, STYXL1, SUCLA2, SUCLG1, SUCLG2, SUCNR1, SUDS3, SULT1A1, SULT1C2, SULT1C4, SUMF1, SUMO1, SUMO2, SUSD2, SYBU, SYN2, SYNE2, SYNGR4, SYPL1, SYT9, SZRD1, TACO1, TACSTD2, TAF2, TAGLN, TAOK2, TATDN1, TATDN3, TAX1BP1, TBPL1, TBXA2R, TCEAL3, TCEAL4, TCEAL9, TCF21, TCOF1, TCP1, TDP2, TDRD6, TEAD3, TECR, TEN1, TFAM, TFB2M, TFDP2, TGDS, TGFB1, THEM4, THEMIS2, THOC6, THUMPD2, THYN1, TIMM17A, TIMM17B, TIMM23, TIMMDC1, TJP2, TLE2, TM2D3, TM4SF1, TM7SF2, TM9SF3, TMA16, TMBIM4, TMC4, TMCC1, TMCO1, TMED1, TMED6, TMEM106A, TMEM106B, TMEM106C, TMEM115, TMEM116, TMEM126B, TMEM128, TMEM132E, TMEM14A, TMEM14B, TMEM14C, TMEM150A, TMEM165, TMEM174, TMEM176B, TMEM178A, TMEM230, TMEM243, TMEM33, TMEM38A, TMEM41A, TMEM42, TMEM45B, TMEM50A, TMEM50B, TMEM59, TMEM65, TMEM68, TMEM87A, TMLHE, TMPRSS9, TMX4, TNC, TNFRSF12A, TNFRSF14, TNFSF10, TNFSF13, TNNC1, TOB1, TOM1L1, TOM1L2, TOMM20L, TOMM70, TOR1A, TP53I3, TP73, TPD52L1, TPD52L2, TPI1, TPM3, TPMT, TPP1, TPPP3, TRA2B, TRAM1, TRAPPC11, TRAPPC5, TRAPPC6A, TREH, TRIM21, TRIM33, TRIM41, TRIM44, TRIP4, TRMT61B, TROAP, TRPM3, TRPT1, TSC22D1, TSFM, TSG101, TSPAN3, TSPAN31, TSPAN6, TST, TUT4, TXNDC12, TXNDC9, TXNIP, TXNL1, TYRO3, U2AF1, UBA2, UBA6, UBAC1, UBE2B, UBE2D1, UBE2D3, UBE2D4, UBE2E2, UBE2E3, UBE2F, UBE2G1, UBE2I, UBE2J2, UBE2Q1, UBE2QL1, UBE2R2, UBQLN1, UCHL1, UCHL3, UCK1, UGP2, UGT1A6, UGT2B11, UGT2B4, UGT2B7, UIMC1, UNC50, UPF2, UQCRC1, UQCRHL, URGCP, UROS, USP10, USP2, USP34, USP39, USP48, USP7, UTP4, UTP6, UXT, VANGL2, VAPA, VBP1, VCP, VEPH1, VIPAS39, VPS29, VPS35L, VPS36, VPS37A, VPS45, VRK1, VSIR, VTN, WASHC2C, WBP4, WDR18, WDR26, WDR47, WDR83OS, WFDC2, WIPI2, WSB1, WWC1, WWOX, XKR3, XPNPEP2, XRCC5, XRCC6, YBX1, YBX3, YEATS4, YIF1A, YIPF4, YIPF6, YLPM1, YTHDC1, YWHAB, YY1, ZBED8L, ZC3H14, ZC3H15, ZC3HC1, ZFAND1, ZFAND2B, ZFYVE21, ZMPSTE24, ZNF132, ZNF148, ZNF24, ZNF276, ZNF44, ZNF451, ZNF503, ZNF521, ZNF580, ZNF583, ZNF626, ZNF644, ZNF763, ZNF827, ZNG1A, ZNG1E, ZNRF2, ZZZ3

Column: pone.0042377.s012.xls-119T_vs_119N_up-Unnamed_11
Caption: the matched normal tissues, while an average of 1743 mRNAs (range from 1081–2140) down-regulated (**Table S12**)  Differentially Expressed mRNAs.(XLS)  Click here for additional data file
Genes (2048): A4GALT, AAMDC, AAR2, AARSD1, ABCC3, ABCC9, ABCF2, ABHD12, ABHD17A, ABHD17B, ABI3, ABITRAM, ABT1, ACD, ACE, ACKR1, ACKR5, ACOT11, ACTR1A, ACTR2, ACYP1, ADA, ADAMTSL4, ADARB1, ADCY3, ADCY7, ADGRL4, ADIPOQ, ADISSP, ADM, ADO, ADORA2A, ADORA3, ADPRS, AEN, AGAP3, AGBL5, AGRN, AHNAK, AIDA, AIF1, AK1, AKAP12, AKR1B1, ALDOC, ALG14, ALG5, ALG8, ALKAL2, ALKBH2, ALKBH3, ALOX5AP, ALPK2, AMD1, AMER1, AMH, AMOTL2, AMY1A, ANG, ANGPTL4, ANKFY1, ANKHD1, ANKRD10, ANKRD16, ANKRD37, ANKRD39, ANKRD49, ANO1, ANO6, ANP32A, ANXA1, ANXA2, ANXA4, AOPEP, AP1S2, AP4S1, AP5S1, AP5Z1, APAF1, APLN, APLNR, APOBEC3F, APOBR, APOC1, ARC, ARF6, ARHGAP42, ARHGAP5, ARHGDIB, ARHGEF15, ARHGEF16, ARID3A, ARID3B, ARL14EP, ARL2BP, ARL4C, ARL6IP5, ARMC10, ARMC6, ARMCX1, ARMCX6, ARPC1A, ARPC1B, ARPC3, ARPC5, ARPP19, ARVCF, ASB1, ASCC3, ASPRV1, ATG101, ATG16L2, ATG7, ATOSB, ATP2A2, ATP2C1, ATP6V1F, ATP6V1G1, ATRIP, ATXN1L, AUTS2, B3GALT4, B3GNT9, B4GALT3, B9D2, BACC1, BAHCC1, BAIAP2, BAIAP2L2, BATF2, BBC3, BBS7, BCAS4, BCKDK, BCL2, BCL2A1, BCL3, BCL6B, BCL9L, BET1, BGLAP, BID, BIRC2, BLOC1S3, BLVRA, BLZF1, BMP2, BMP2K, BMP6, BNIP2, BNIP3, BNIP3L, BOLA2, BORCS6, BRAT1, BRD4, BRIX1, BRK1, BRWD1, BST1, BST2, BTF3, BTN3A1, BTN3A2, BUB3, C12orf57, C14orf180, C17orf107, C17orf67, C19orf25, C19orf47, C1QA, C1QB, C1QTNF5, C1RL, C1orf162, C1orf35, C1orf54, C1orf74, C2orf68, C3AR1, C3orf70, C6orf120, C6orf89, C8orf58, C9orf50, C9orf72, CABP1, CALCRL, CALD1, CALHM6, CAMK1, CAMK1D, CAMKK1, CAP1, CAPN1, CAPN12, CAPRIN1, CARD10, CARD16, CARD19, CARD9, CARHSP1, CASP1, CASP10, CATSPER2, CATSPERZ, CAV1, CAV2, CAVIN3, CBLN3, CBR3, CBX4, CBX6, CBX7, CCDC102A, CCDC107, CCDC122, CCDC124, CCDC127, CCDC184, CCDC32, CCDC61, CCDC74A, CCDC74B, CCDC85A, CCDC85B, CCDC86, CCDC90B, CCDC97, CCL20, CCL3, CCL3L1, CCL3L3, CCL4L1, CCL5, CCN4, CCND1, CCND2, CCND3, CCNDBP1, CCNI, CCNJ, CCNJL, CCNL2, CCR1, CCR10, CCR2, CCS, CCT8, CD163, CD1E, CD247, CD248, CD27, CD300A, CD34, CD36, CD3D, CD3E, CD40, CD47, CD52, CD58, CD6, CD69, CD74, CD93, CD99, CDA, CDC16, CDC27, CDC34, CDC37, CDC42EP2, CDC42EP3, CDCA4, CDIP1, CDK10, CDK2AP2, CDPF1, CDR2L, CEACAM1, CEBPA, CEBPB, CEBPD, CEBPG, CEBPZ, CENPP, CENPT, CEP20, CEP290, CEP68, CFAP20, CFAP251, CFD, CFH, CFHR1, CFHR3, CFLAR, CH25H, CHAD, CHADL, CHAF1A, CHFR, CHIA, CHKB, CHM, CHML, CHMP1B, CHST1, CHST12, CHST14, CHST2, CHST7, CHTF18, CHTOP, CIART, CIC, CIMAP1B, CISD3, CISH, CKLF, CLASRP, CLCN2, CLDN15, CLDN22, CLDN3, CLDN4, CLEC14A, CLEC18B, CLEC3B, CLEC7A, CLIC1, CLIC2, CLIC3, CLMB, CLN6, CMC4, CNDP2, CNOT4, CNOT7, CNOT8, CNP, CNPY2, CNRIP1, CNTROB, COL15A1, COL1A2, COL23A1, COL4A1, COL5A2, COL5A3, COL6A2, COMMD4, COMT, COPZ2, CORO1A, COX11, COX15, COX19, COX4I2, COXFA4L2, CP, CPE, CPLX1, CPSF2, CREB3, CREG1, CRIP1, CRIP2, CRIP3, CRKL, CRLF1, CROCC, CRTC1, CRTC2, CRYGS, CSF3R, CSNK2A2, CSRNP1, CST7, CSTF2T, CSTPP1, CTAGE9, CTDSP1, CTRL, CTSC, CTSK, CTSL, CTU1, CUEDC2, CXADR, CXCL10, CXCL16, CXCL2, CYB561D2, CYB5R5, CYGB, CYP2J2, CYP2R1, CYTH2, DAB2IP, DACT3, DARS1, DBP, DCHS2, DCTN2, DCTN6, DCUN1D3, DCUN1D5, DDB2, DDHD2, DDIT4, DDIT4L, DDRGK1, DDX18, DDX39A, DDX41, DDX46, DDX54, DDX6, DEAF1, DEDD2, DEF6, DEF8, DEFA3, DEGS1, DENND10, DENND1A, DENND5B, DENR, DEPP1, DERL1, DGAT1, DGKQ, DGUOK, DHPS, DHRS13, DHRS3, DIAPH2, DIDO1, DIP2A, DIPK2B, DMTN, DNAJB6, DNAJC1, DNAJC25-GNG10, DND1, DNLZ, DNMT3A, DNTTIP2, DOC2A, DOK1, DOK2, DOK3, DOK4, DOLK, DPCD, DPEP2, DPM2, DPP9, DPYD, DRAM1, DRD4, DSEL, DTD2, DTNBP1, DTX3, DUS2, DUSP1, DUSP12, DUSP15, DUSP2, DUSP28, DUSP6, DVL1, DZIP1L, E4F1, EBF4, ECSCR, EDA, EDN2, EDNRB, EED, EEF1AKMT2, EFCC1, EFHD2, EFNA1, EFNA3, EFNB1, EFNB2, EGFL7, EGFL8, EGLN3, EGR1, EGR3, EHD2, EID1, EIF1AD, EIF1AY, EIF2B1, EIF2B3, EIF2S2, EIF3B, EIF3D, EIF3E, EIF4A1, EIF4H, EIF5B, ELL2, ELMO1, ELOC, ELOVL1, EMC8, EMCN, EMP3, ENDOD1, ENG, ENO2, ENOSF1, ENPP3, ENSA, ENTPD1, EPHB2, EPM2AIP1, EPOP, EPS8L2, EPSTI1, ERAP1, ERCC1, ERCC3, ERGIC1, ERI2, ERLIN2, ESAM, ETF1, ETV5, ETV7, EVA1C, EXD3, EXOC3, EXOC3L2, EXOC3L4, EXOC7, EXOC8, EXOSC5, EXOSC9, F10, F13A1, F2R, FAAP20, FABP5, FADS3, FAM110C, FAM110D, FAM117A, FAM133B, FAM162B, FAM167B, FAM174A, FAM174B, FAM216B, FAM219A, FAM219B, FAM241A, FAM43A, FAM43B, FAM50A, FAM53B, FAM89B, FAM90A1, FAM91A1, FANCD2, FANCL, FANCM, FASTKD5, FAU, FBL, FBLIM1, FBRS, FBXL12, FBXL16, FBXL18, FBXL7, FBXO22, FBXO3, FBXO41, FBXO46, FBXO6, FCER1G, FCGBP, FCGR2B, FDPS, FEM1C, FEN1, FERMT2, FERMT3, FHIP2A, FHIP2B, FHL3, FIGN, FIGNL1, FKBP11, FKBP1A, FKBPL, FLRT2, FLT1, FLT3LG, FLT4, FLYWCH1, FN1, FOLR2, FOSL1, FOXC1, FOXD4, FOXD4L1, FOXD4L3, FOXD4L6, FOXF1, FOXK1, FOXL1, FOXS1, FPR1, FPR3, FRAT2, FRMD8, FRZB, FSCN1, FSD1L, FSTL3, FURIN, FUT1, FUT4, FXYD6, FYN, FZD1, FZD4, FZD5, GABPB1, GABRB3, GADD45GIP1, GAL3ST1, GAL3ST4, GALNT18, GALNT4, GBGT1, GDAP2, GDF11, GDF15, GFOD1, GFPT1, GIMAP1, GIMAP7, GINS2, GIT1, GIT2, GJA4, GJC2, GLA, GLE1, GLIPR1, GLRX3, GM2A, GMEB2, GMFB, GMFG, GMNN, GNA15, GNAI2, GNAS, GNAZ, GNB1, GNB1L, GNG10, GNG11, GNG2, GNPDA2, GON4L, GORAB, GORASP1, GPALPP1, GPAT2, GPC1, GPC6, GPI, GPIHBP1, GPKOW, GPR135, GPR146, GPR20, GPR34, GPR4, GPSM1, GPX7, GRAP, GRN, GRPEL2, GSTCD, GTF2B, GUCA1B, GUCD1, GUCY1A1, GUCY1B1, GYG1, GYPC, GZMB, H1-10, H1-2, H2AC6, H2AX, H2AZ1, H2BC12, H2BC14, H2BC15, H2BC5, H3-3B, H3-5, H4C15, H6PD, HAPLN3, HAUS1, HAUS5, HAUS8, HCK, HCST, HDAC11, HDAC5, HDAC9, HELQ, HERC5, HERPUD1, HEXB, HEXIM1, HEYL, HGF, HHEX, HHIPL1, HIC2, HIGD1B, HIKESHI, HILPDA, HK2, HLA-A, HLA-B, HLA-C, HLA-DMA, HLA-DMB, HLA-DPA1, HLA-DRA, HLA-DRB1, HLA-E, HLA-F, HM13, HMGB1, HMGN2, HMGN3, HMOX1, HNRNPA3, HNRNPC, HOXC10, HOXD11, HPF1, HPGDS, HPS1, HPS6, HRAS, HRCT1, HS3ST1, HS3ST2, HSBP1L1, HSD17B7, HSPA12B, HSPA1L, HSPA6, HSPB2, HTR3A, HTRA2, HTRA3, ID1, ID2, ID4, IDS, IER2, IER3, IER5, IER5L, IFI16, IFI27, IFI44, IFIT5, IFITM1, IFITM2, IFNAR2, IFT25, IFT70A, IFTAP, IGFBP2, IGIP, IGSF8, IKBIP, IKBKE, IL10RB, IL11RA, IL16, IL17B, IL1RAP, IL27RA, IL32, IL4R, ILF3, IMPDH1, INAFM1, INF2, ING1, ING3, ING4, ING5, INO80E, INPP4A, INPP5D, INPP5E, IRF2BP1, IRF2BPL, IRX3, ISG15, ISG20, ISLR2, ITGA1, ITGA5, ITGAM, ITM2A, ITSN1, JAM2, JAZF1, JCAD, JMJD1C, JMJD6, JUN, JUNB, KALRN, KANK3, KATNB1, KATNBL1, KAZN, KBTBD11, KBTBD2, KCNK3, KCNMA1, KCTD11, KCTD12, KCTD2, KCTD9, KDELR3, KDM4C, KEL, KHNYN, KIAA0513, KIAA0825, KIAA1143, KIF13A, KIF17, KIF1B, KIF21B, KIF22, KIF26A, KIF7, KIFC2, KLC1, KLF13, KLF2, KLF6, KLF9, KLHL36, KLHL9, KMT2E, KMT5A, KMT5B, KMT5C, KPNA2, KRABD3, KRTAP10-12, KTN1, L3MBTL2, LAIR1, LAIR2, LAMA4, LAMB2, LAMP2, LAPTM5, LARP1B, LCAT, LCN6, LCORL, LDHA, LEPR, LEPROTL1, LGALS1, LGALS9C, LGI4, LIG3, LILRB1, LIMK2, LIN37, LIPE, LIX1L, LMAN2, LMNB2, LMTK1, LPAR2, LPCAT1, LRCH1, LRFN3, LRMDA, LRP3, LRRC14, LRRC17, LRRC4B, LRRC70, LRRC75B, LRRFIP1, LRWD1, LSM7, LST1, LTBR, LUC7L, LUC7L3, LXN, LY6D, LY6E, LY96, LYL1, LYNX1, LYSMD3, LZTS1, LZTS2, MAFB, MAFK, MAGEE1, MAGEH1, MAGOH, MAMDC4, MAN2C1, MANBA, MAP1A, MAP1LC3B, MAP1S, MAP3K20, MAP3K6, MAP4K2, MAP6D1, MAP7D1, MAPK1, MAPK12, MAPK13, MAPK3, MARCHF9, MARCKSL1, MARK3, MASP1, MAST3, MBD6, MBLAC2, MBP, MCAM, MCL1, MCM2, MCUB, MDGA1, MDP1, MECP2, MED11, MED12, MED22, MED26, MED27, MED29, MED30, MED8, MED9, MEF2D, MEGF6, MEIS2, MET, METAP1D, METAP2, METTL22, METTL25, METTL26, METTL3, MFGE8, MFSD11, MGMT, MGST2, MIA, MICA, MICAL3, MICALL1, MIDN, MIGA2, MIMS2, MITD1, MIXL1, MLEC, MLH3, MMD, MMGT1, MMP11, MMP23B, MMP28, MN1, MOAP1, MOB2, MOB3A, MOGAT1, MPEG1, MPI, MPRIP, MPZL2, MRGBP, MRPL14, MRPL30, MRPL43, MRPL48, MRPL51, MRPS21, MRTO4, MS4A4A, MS4A6A, MS4A7, MSANTD2, MSH6, MSN, MSR1, MSX1, MTMR11, MTRF1L, MTSS2, MUS81, MVB12A, MVB12B, MXD3, MXD4, MXRA7, MYBBP1A, MYDGF, MYG1, MYL6, MYLIP, MYNN, MYO19, MYOF, MYT1L, N4BP2L2, NAA38, NAB1, NACC2, NAF1, NAMPT, NAP1L5, NARF, NAT14, NCAPH2, NCF4, NDN, NDUFAF2, NDUFB4, NDUFV3, NECTIN2, NEDD9, NELFA, NELFB, NELFE, NEURL1B, NFATC1, NFATC3, NFKBIA, NFKBID, NFKBIE, NFX1, NGFR, NHLRC1, NIN, NKD2, NKG7, NLGN2, NLRP1, NMB, NME3, NME4, NNMT, NOB1, NOL12, NOL3, NOL4L, NOPCHAP1, NOSIP, NOSTRIN, NOTCH3, NOTCH4, NOVA1, NOVA2, NOXA1, NPDC1, NPFF, NPIPB3, NPM1, NQO1, NR2C2AP, NR2F1, NRARP, NRBF2, NRGN, NRIP2, NRM, NRN1L, NRP1, NRP2, NRROS, NSD2, NSMCE2, NSMCE4A, NSMF, NTHL1, NUB1, NUBP1, NUCB2, NUDT2, NUMBL, NUP98, NUPR1, NUS1, NXNL2, NXT1, OAS1, OAS2, OAZ2, OBSCN, OBSL1, ODF2, OLFM1, OLFML2A, OLFML3, OPA3, OR51E1, ORAI1, ORAI3, OS9, OSBPL7, OSMR, OSTC, OTUB1, OTUD4, P2RY11, P3H1, P3H4, P4HB, PA2G4, PABIR3, PABPC4L, PACS2, PAFAH1B3, PAM, PAQR4, PAQR8, PARP9, PARVA, PASK, PBRM1, PCDH1, PCDH12, PCDHB10, PCDHB14, PCDHB3, PCDHB4, PCDHB5, PCDHB6, PCED1A, PCID2, PCIF1, PCNP, PCSK6, PCYOX1L, PDCD6, PDCL, PDGFB, PDIA3, PDK1, PDLIM1, PDLIM4, PDLIM7, PEA15, PEAR1, PECAM1, PEF1, PELI1, PELO, PER1, PES1, PEX16, PF4, PFDN6, PFKP, PGAM1, PGAM4, PGAP3, PGAP4, PGBD3, PGF, PGGHG, PGRMC2, PHETA2, PHF19, PHF20L1, PHLDA1, PHLDA2, PHLDA3, PHPT1, PHYKPL, PIAS2, PIBF1, PIGF, PIGP, PIGT, PIGX, PIGY, PIGZ, PIH1D2, PITPNC1, PITPNM1, PKD1, PKM, PKN3, PLA2G12A, PLA2G4C, PLAC8L1, PLAGL2, PLCD3, PLEK2, PLEKHH3, PLEKHM2, PLIN2, PLK3, PLOD1, PLPP1, PLPP7, PLSCR1, PLSCR3, PLVAP, PLXDC1, PLXNA2, PLXNA3, PLXNB2, PLXND1, PMF1, PML, PMP22, POC1A, PODN, POFUT1, POFUT4, POGZ, POLB, POLD1, POLE4, POLG, POLG2, POLR1C, POLR1D, POLR2D, POLR2G, POLR3C, POMZP3, POP7, POU2AF3, POU2F2, POU5F1, POU5F1B, PPAT, PPCDC, PPIAL4E, PPIE, PPIH, PPM1F, PPP1CC, PPP1R12C, PPP1R14A, PPP1R2, PPP1R35, PPP1R3B, PPP1R3C, PPP1R3G, PPP1R9B, PPP2R5B, PPP2R5C, PRAF2, PRAM1, PRC1, PRDM15, PRDX4, PREP, PRH1, PRKACB, PRKCSH, PRMT1, PRMT2IP, PROCR, PROS1, PRPF3, PRPF38A, PRPS1, PRR14, PRR22, PRRT1, PRSS23, PRX, PSD4, PSIP1, PSMA2, PSMB10, PSMB8, PSMB9, PSMC1, PSMC2, PSMC6, PSMD7, PSMD8, PSME1, PSME3IP1, PSORS1C1, PTCD3, PTCH2, PTEN, PTGER2, PTGES3, PTGIR, PTP4A3, PTPN2, PTPN23, PTPRU, PTRH2, PTTG1, PURA, PURB, PWP1, PWWP2A, PYCARD, PYGO2, QRFPR, R3HDM1, R3HDM4, RAB20, RAB24, RAB33A, RAB33B, RAB3D, RAB42, RAB6A, RAB6B, RAB9B, RABAC1, RABIF, RABL6, RAC2, RAD21, RAI1, RALA, RALY, RAMP2, RAMP3, RANBP1, RAP1GDS1, RAP2A, RAPGEFL1, RAPH1, RARRES2, RARS1, RARS2, RASAL2, RASAL3, RASD1, RASD2, RASIP1, RASL10B, RASL11B, RASL12, RBBP6, RBIS, RBL1, RBM12B, RBM23, RBM39, RBM7, RBM8A, RBMS1, RBMS3, RBP1, RBP7, RBPMS2, RBX1, RC3H2, RCC2, RCE1, RCOR3, RCSD1, RELA, RELB, RELL1, REP15, RFC2, RFC3, RFK, RFLNB, RGCC, RGPD1, RGS1, RGS12, RGS14, RGS3, RGS5, RHBDD3, RHBDF1, RHOC, RHOU, RHOV, RHOXF1, RILPL2, RIOK2, RIPK2, RIPK3, RIT1, RIT2, RMDN3, RNASE1, RNASE6, RNASEH1, RNASEH2A, RNASEH2B, RNASEH2C, RNASET2, RND1, RNF11, RNF112, RNF113A, RNF114, RNF126, RNF207, RNF25, RNF26, RNF31, RNF44, RNF7, RNMT, RO60, ROBO4, ROM1, ROR1, RORA, RPA4, RPAIN, RPF2, RPGRIP1, RPL13, RPL17, RPL22, RPL23A, RPL28, RPL31, RPL39L, RPL8, RPLP0, RPS14, RPS15A, RPS21, RPS6KA1, RPS6KA3, RPSA, RRAD, RRAGA, RRAS, RRN3, RRP1, RSF1, RSU1, RTL8B, RUFY3, RXRA, S100A8, S100A9, S100PBP, S1PR1, S1PR3, S1PR4, SACK1H, SALL2, SAMD3, SAMD4B, SAMD8, SAMHD1, SAMSN1, SANBR, SAP25, SAP30, SAP30L, SARNP, SAYSD1, SCARA3, SCARB1, SCARB2, SCFD2, SCGB3A1, SCGN, SCLT1, SCNM1, SCO2, SCYL1, SEC14L1, SEC61A2, SELENOS, SELENOT, SELPLG, SEMA3D, SEMA3F, SEMA4C, SEMA5B, SEPTIN8, SERF1A, SERINC1, SERINC3, SERP2, SERPINA1, SERPINB1, SERPINB6, SERPINH1, SERTAD1, SERTAD2, SEZ6L2, SF3B6, SFPQ, SFT2D3, SFTPD, SFXN3, SGCB, SGCE, SGPP2, SGSH, SGSM3, SH2B2, SH2B3, SH3BGRL3, SH3GL1, SH3GLB1, SH3PXD2B, SHARPIN, SHC2, SHFL, SHISA9, SHISAL2A, SHLD1, SHMT2, SIAH2, SIDT2, SIGLEC1, SIGLEC8, SIRPA, SIRT6, SIRT7, SIVA1, SIX5, SKA2, SKI, SKP2, SLC15A3, SLC16A5, SLC17A3, SLC17A4, SLC17A7, SLC27A1, SLC27A3, SLC28A1, SLC29A4, SLC2A3, SLC2A4, SLC2A8, SLC35A1, SLC35A2, SLC35B2, SLC35E1, SLC39A1, SLC39A13, SLC39A3, SLC41A3, SLC52A2, SLC66A3, SLCO3A1, SLCO4A1, SLFN12, SLITRK4, SLX1A, SMAD7, SMG8, SMIM29, SMIM3, SMIM7, SMTN, SMU1, SMYD2, SNAI1, SNAI3, SNAPC1, SNN, SNRPA, SNRPA1, SNRPD1, SNRPE, SNX3, SNX7, SOCS6, SON, SOWAHD, SOX17, SOX18, SOX7, SP100, SP110, SP140, SPAG4, SPARC, SPARCL1, SPATA20, SPCS3, SPEF2, SPEN, SPG7, SPIN4, SPRY1, SPSB3, SPTSSA, SQLE, SQOR, SRA1, SRD5A3, SREK1IP1, SRGAP2, SRGN, SRSF10, SRSF3, SRSF6, SRSF7, SSBP2, SSH3, ST13, ST6GALNAC3, ST6GALNAC6, ST7L, ST8SIA4, STAC3, STAMBPL1, STARD13, STAT1, STAU2, STBD1, STEAP1, STK17A, STMN3, STOML1, STUB1, STX10, STX4, SUGP2, SULT1A4, SUMO3, SUN2, SURF6, SWI5, SWT1, SYCE1, SYDE1, SYF2, SYNGR1, SYNGR2, SYNPO2, SYVN1, TAB1, TADA3, TAF1, TAF5L, TAF7, TAF9, TAMALIN, TAP2, TAPBP, TARDBP, TARP, TBC1D10A, TBC1D2, TBC1D25, TBC1D8, TBC1D9B, TBCC, TBX2, TBX6, TBXAS1, TCEA3, TCF25, TCF3, TCIM, TCL1A, TCTN1, TECPR2, TEDC2, TENT5A, TEPSIN, TESC, TESK1, TEX29, TFB2M, TFPI, TFPT, TGFB1, TGFBI, TGM2, THAP11, THAP12, THBD, THEM6, THG1L, THUMPD2, THYN1, TICAM1, TIFA, TIGD7, TIMCC, TIMM13, TIMM22, TIMP1, TIMP2, TINF2, TIPE2, TIPRL, TK1, TKT, TLCD2, TLE3, TLNRD1, TLR9, TM2D3, TM4SF1, TM6SF1, TM9SF1, TMCC3, TMCO6, TMED7, TMED9, TMEM119, TMEM121, TMEM123, TMEM125, TMEM126A, TMEM127, TMEM132A, TMEM132E, TMEM134, TMEM167A, TMEM175, TMEM176B, TMEM18, TMEM181, TMEM187, TMEM198, TMEM201, TMEM204, TMEM205, TMEM216, TMEM218, TMEM229B, TMEM233, TMEM234, TMEM243, TMEM263, TMEM39A, TMEM45A, TMEM50A, TMEM54, TMEM67, TMEM81, TMEM86B, TMEM88, TMEM8B, TMEM91, TMSB10, TMSB15A, TMSB15B, TNFRSF14, TNFRSF25, TNFRSF4, TNFSF12, TNFSF13, TNFSF13B, TNNI2, TNRC6C, TOB2, TOP1, TOR4A, TOX4, TP53RK, TPD52L2, TPGS2, TPI1, TPM1, TPM2, TPPP, TPPP3, TPRKB, TPSAB1, TPSB2, TRADD, TRAF2, TRAPPC2L, TRIAP1, TRIB3, TRIL, TRIM15, TRIM23, TRIM35, TRIM37, TRIOBP, TRIP6, TRO, TRPM2, TRPV2, TSC22D1, TSC22D3, TSHZ3, TSLIG3C, TSPAN10, TSPAN11, TSPAN4, TSPYL2, TSPYL4, TSPYL5, TSSC4, TTC21B, TTC9C, TTLL11, TTYH3, TUBA1A, TUBA1B, TUBA4A, TUBB6, TUBGCP5, TWF2, TXNDC12, TXNDC15, TYMS, TYROBP, U2AF2, UBA2, UBA7, UBAP2L, UBC, UBE2C, UBE2J1, UBE2L3, UBE2S, UBR1, UCN, UFM1, UNC93B1, UQCC4, USB1, USE1, USF1, USP18, USP48, UTP14C, UTP18, UTP3, UTP6, UTY, VAMP2, VAMP5, VASN, VDAC2, VEGFB, VEGFC, VILL, VIRMA, VKORC1, VMA21, VMA22, VOPP1, VPS11, VPS13A, VPS26B, VPS29, VPS33B, VPS37B, VPS37C, VPS4A, VPS53, VSIG2, VSIG4, VWA5A, WARS1, WASF2, WDR20, WDR27, WDR33, WDR4, WDR41, WDR54, WDR74, WDR86, WFDC1, WFIKKN1, WIPF2, WNT6, WRNIP1, WTAP, WTIP, WWP1, XBP1, XKR8, XPOT, XRCC5, XRCC6, XYLT2, YEATS4, YIPF3, YJU2, YJU2B, YOD1, YRDC, YWHAG, YWHAH, YY2, ZBED1, ZBED4, ZBTB1, ZBTB17, ZBTB2, ZBTB25, ZBTB33, ZBTB34, ZBTB38, ZBTB39, ZBTB42, ZBTB45, ZBTB46, ZBTB5, ZBTB6, ZBTB9, ZC3H10, ZC3H12A, ZC3H15, ZC3HAV1, ZC3HC1, ZCCHC10, ZCCHC24, ZCCHC3, ZDHHC12, ZDHHC18, ZDHHC8, ZFAND2A, ZFP36, ZFP36L2, ZKSCAN3, ZMYND19, ZNF100, ZNF136, ZNF14, ZNF17, ZNF22, ZNF226, ZNF230, ZNF251, ZNF256, ZNF264, ZNF267, ZNF282, ZNF285, ZNF3, ZNF302, ZNF320, ZNF329, ZNF335, ZNF337, ZNF34, ZNF362, ZNF383, ZNF394, ZNF395, ZNF414, ZNF418, ZNF430, ZNF467, ZNF469, ZNF511, ZNF514, ZNF518B, ZNF524, ZNF574, ZNF576, ZNF579, ZNF581, ZNF586, ZNF589, ZNF594, ZNF598, ZNF606, ZNF609, ZNF622, ZNF628, ZNF629, ZNF646, ZNF671, ZNF674, ZNF675, ZNF689, ZNF691, ZNF7, ZNF700, ZNF703, ZNF708, ZNF710, ZNF721, ZNF746, ZNF764, ZNF768, ZNF775, ZNF789, ZNF79, ZNF814, ZNF816, ZNF830, ZNF846, ZNF85, ZNF853, ZNF879, ZNF93, ZPR1, ZSCAN12, ZSCAN22, ZSWIM1, ZSWIM3, ZXDA, ZXDB
